Gene lists read by software from the paper's tables and supplementary files (Rummagene). Names were converted to human gene symbols, whatever the organism studied; row order is not kept.

Genes (17): ACSL3 ALDH3A2 CYP3A7 G6PC2 GNPDA1 GPX5 GSTM5 IDH1 LRAT OAT PIP4K2C PLA2G1B POLE PRUNE1 TH UGT1A3 UGT2A1
Column: CAM4-12-898-s003.xlsx-Sheet1-Unnamed_42
Caption: total of 41 KEGG metabolic pathways from the molecular signature database (MSigDB, http://www.gsea‐msigdb.org/gsea) (Table **S1**)  Table S1  Click here for additional data file

Genes (15): ACSL4 ADPRM CAD CKM CYP3A43 FAH GANC GMPPA GPX1 MINPP1 OPLAH PNPLA3 RDH11 UGT1A10 UGT1A3
Column: CAM4-12-898-s003.xlsx-Sheet1-Unnamed_43
Caption: total of 41 KEGG metabolic pathways from the molecular signature database (MSigDB, http://www.gsea‐msigdb.org/gsea) (Table **S1**)  Table S1  Click here for additional data file

Genes (14): ACY1 CDIPT CES1 CMPK2 CYP4A22 G6PC1 GCLM GPI GSTM5 IPPK PDE4B PLPP1 UGT1A5 UGT1A8
Column: CAM4-12-898-s003.xlsx-Sheet1-Unnamed_44
Caption: total of 41 KEGG metabolic pathways from the molecular signature database (MSigDB, http://www.gsea‐msigdb.org/gsea) (Table **S1**)  Table S1  Click here for additional data file

Genes (14): CYP2A6 DGKQ GGT6 GMPPB GPX2 PDE4C PIK3CA PLPP2 POLR1E SAT2 UGP2 UGT1A10 UGT1A7 UGT1A9
Column: CAM4-12-898-s003.xlsx-Sheet1-Unnamed_45
Caption: total of 41 KEGG metabolic pathways from the molecular signature database (MSigDB, http://www.gsea‐msigdb.org/gsea) (Table **S1**)  Table S1  Click here for additional data file

Genes (13): AGPAT1 ALDH9A1 ANPEP CDS2 CYP2A7 GPX3 GSTA1 NAT2 NT5C1A PDE3B PGM1 PIK3CB UGT1A8
Column: CAM4-12-898-s003.xlsx-Sheet1-Unnamed_46
Caption: total of 41 KEGG metabolic pathways from the molecular signature database (MSigDB, http://www.gsea‐msigdb.org/gsea) (Table **S1**)  Table S1  Click here for additional data file

Genes (12): AGPAT2 ALDH3A2 CYP4A22 DGKB GGT7 GPX4 PDE4A PIK3CD POLR3A UGT1A6 UGT1A7 UGT2B10
Column: CAM4-12-898-s003.xlsx-Sheet1-Unnamed_47
Caption: total of 41 KEGG metabolic pathways from the molecular signature database (MSigDB, http://www.gsea‐msigdb.org/gsea) (Table **S1**)  Table S1  Click here for additional data file

Genes (12): CEL CKMT1B CYP4F3 DCTD DGKG DHRS4 GSTA1 GSTA2 GSTO2 NUDT2 PLCG1 UGT2B7
Column: CAM4-12-898-s003.xlsx-Sheet1-Unnamed_48
Caption: total of 41 KEGG metabolic pathways from the molecular signature database (MSigDB, http://www.gsea‐msigdb.org/gsea) (Table **S1**)  Table S1  Click here for additional data file

Genes (12): ALDH3A1 CYP1A1 GGT5 GMPR2 GPAT2 PLA2G4E PLCG2 PLPP3 POLR2B PYCR3 UGT1A6 UGT2B4
Column: CAM4-12-898-s003.xlsx-Sheet1-Unnamed_49
Caption: total of 41 KEGG metabolic pathways from the molecular signature database (MSigDB, http://www.gsea‐msigdb.org/gsea) (Table **S1**)  Table S1  Click here for additional data file

Genes (13): CYP1A2 DGKA G6PD GAA GAMT LIPF LTC4S MAOB PDE6C PLCZ1 POLR2A UCK1 UGT1A5
Column: CAM4-12-898-s003.xlsx-Sheet1-Unnamed_50
Caption: total of 41 KEGG metabolic pathways from the molecular signature database (MSigDB, http://www.gsea‐msigdb.org/gsea) (Table **S1**)  Table S1  Click here for additional data file

Genes (12): ADH7 DCK DGKI GGT6 GPI GSTA2 GSTK1 ODC1 PDE6D PI4KB PRODH UGT2B17
Column: CAM4-12-898-s003.xlsx-Sheet1-Unnamed_51
Caption: total of 41 KEGG metabolic pathways from the molecular signature database (MSigDB, http://www.gsea‐msigdb.org/gsea) (Table **S1**)  Table S1  Click here for additional data file

Genes (11): ADH6 AKR1C2 ALDH4A1 GGT7 MAOA PDE4D PHOSPHO1 PIK3CG POLR2D UGT2B15 UGT2B17
Column: CAM4-12-898-s003.xlsx-Sheet1-Unnamed_52
Caption: total of 41 KEGG metabolic pathways from the molecular signature database (MSigDB, http://www.gsea‐msigdb.org/gsea) (Table **S1**)  Table S1  Click here for additional data file

Genes (10): AKR1C1 AOX1 CKMT2 GGT5 INPP5E LCLAT1 PDE6A POLR2C UGT2A1 UGT2B15
Column: CAM4-12-898-s003.xlsx-Sheet1-Unnamed_53
Caption: total of 41 KEGG metabolic pathways from the molecular signature database (MSigDB, http://www.gsea‐msigdb.org/gsea) (Table **S1**)  Table S1  Click here for additional data file

Genes (8): ALDH1A2 ALDH3A1 CYP1A1 HPGDS OCRL PRIM1 PYCR2 UCK1
Column: CAM4-12-898-s003.xlsx-Sheet1-Unnamed_54
Caption: total of 41 KEGG metabolic pathways from the molecular signature database (MSigDB, http://www.gsea‐msigdb.org/gsea) (Table **S1**)  Table S1  Click here for additional data file

Genes (9): ADH7 CYP3A43 GPAT3 ODC1 PI4KA PLA2G2C PRIM2 UGT1A5 UPB1
Column: CAM4-12-898-s003.xlsx-Sheet1-Unnamed_55
Caption: total of 41 KEGG metabolic pathways from the molecular signature database (MSigDB, http://www.gsea‐msigdb.org/gsea) (Table **S1**)  Table S1  Click here for additional data file

Genes (7): AK5 CYP1A2 DHRS4L2 GNPAT GSTK1 PTGDS TXNRD2
Column: CAM4-12-898-s003.xlsx-Sheet1-Unnamed_56
Caption: total of 41 KEGG metabolic pathways from the molecular signature database (MSigDB, http://www.gsea‐msigdb.org/gsea) (Table **S1**)  Table S1  Click here for additional data file

Genes (7): CMPK1 CYP1B1 CYP2A6 GMPR LPCAT4 PLA2G2D RDH16
Column: CAM4-12-898-s003.xlsx-Sheet1-Unnamed_57
Caption: total of 41 KEGG metabolic pathways from the molecular signature database (MSigDB, http://www.gsea‐msigdb.org/gsea) (Table **S1**)  Table S1  Click here for additional data file

Genes (7): ADH6 CYP2A7 NME5 PLA2G12A PLA2G4E POLR3K UGT1A9
Column: CAM4-12-898-s003.xlsx-Sheet1-Unnamed_58
Caption: total of 41 KEGG metabolic pathways from the molecular signature database (MSigDB, http://www.gsea‐msigdb.org/gsea) (Table **S1**)  Table S1  Click here for additional data file

Genes (7): ADH7 GPAT4 PDE7B RDH5 RRM2B TBXAS1 UGT2A1
Column: CAM4-12-898-s003.xlsx-Sheet1-Unnamed_59
Caption: total of 41 KEGG metabolic pathways from the molecular signature database (MSigDB, http://www.gsea‐msigdb.org/gsea) (Table **S1**)  Table S1  Click here for additional data file

Genes (6): ALDH1A3 CHKA CYP1A2 PDE5A PNP UGT2B10
Column: CAM4-12-898-s003.xlsx-Sheet1-Unnamed_60
Caption: total of 41 KEGG metabolic pathways from the molecular signature database (MSigDB, http://www.gsea‐msigdb.org/gsea) (Table **S1**)  Table S1  Click here for additional data file

Genes (6): ADH6 ALDH3B1 PLPP1 POLD4 POLR1B UGT2B7
Column: CAM4-12-898-s003.xlsx-Sheet1-Unnamed_61
Caption: total of 41 KEGG metabolic pathways from the molecular signature database (MSigDB, http://www.gsea‐msigdb.org/gsea) (Table **S1**)  Table S1  Click here for additional data file

Genes (6): ALDH3B2 GUCY1A2 PLPP2 PNPLA4 UGT2A1 UPP2
Column: CAM4-12-898-s003.xlsx-Sheet1-Unnamed_62
Caption: total of 41 KEGG metabolic pathways from the molecular signature database (MSigDB, http://www.gsea‐msigdb.org/gsea) (Table **S1**)  Table S1  Click here for additional data file

Genes (6): ALDH1A3 CTPS2 CYP3A43 FHIT LYPLA2 UGT2B4
Column: CAM4-12-898-s003.xlsx-Sheet1-Unnamed_63
Caption: total of 41 KEGG metabolic pathways from the molecular signature database (MSigDB, http://www.gsea‐msigdb.org/gsea) (Table **S1**)  Table S1  Click here for additional data file

Genes (6): ADCY3 ALDH3B1 PLA2G2C POLR2J2 UGT1A9 UGT2B17
Column: CAM4-12-898-s003.xlsx-Sheet1-Unnamed_64
Caption: total of 41 KEGG metabolic pathways from the molecular signature database (MSigDB, http://www.gsea‐msigdb.org/gsea) (Table **S1**)  Table S1  Click here for additional data file

Genes (6): ADCY2 AGPAT1 ALDH3B2 CDA DHDH UGT2B15
Column: CAM4-12-898-s003.xlsx-Sheet1-Unnamed_65
Caption: total of 41 KEGG metabolic pathways from the molecular signature database (MSigDB, http://www.gsea‐msigdb.org/gsea) (Table **S1**)  Table S1  Click here for additional data file

Genes (5): ADCY1 CYP3A43 GSTO2 NT5M PLA2G2D
Column: CAM4-12-898-s003.xlsx-Sheet1-Unnamed_66
Caption: total of 41 KEGG metabolic pathways from the molecular signature database (MSigDB, http://www.gsea‐msigdb.org/gsea) (Table **S1**)  Table S1  Click here for additional data file

Genes (5): DUT LPCAT2 POLA1 UGT1A9 UGT2B10
Column: CAM4-12-898-s003.xlsx-Sheet1-Unnamed_67
Caption: total of 41 KEGG metabolic pathways from the molecular signature database (MSigDB, http://www.gsea‐msigdb.org/gsea) (Table **S1**)  Table S1  Click here for additional data file

Genes (5): GSTO2 PDE3A PLA2G12A POLR3H UGT2B7
Column: CAM4-12-898-s003.xlsx-Sheet1-Unnamed_68
Caption: total of 41 KEGG metabolic pathways from the molecular signature database (MSigDB, http://www.gsea‐msigdb.org/gsea) (Table **S1**)  Table S1  Click here for additional data file

Genes (5): AGPAT2 PDE2A UCKL1 UGT2B10 UGT2B4
Column: CAM4-12-898-s003.xlsx-Sheet1-Unnamed_69
Caption: total of 41 KEGG metabolic pathways from the molecular signature database (MSigDB, http://www.gsea‐msigdb.org/gsea) (Table **S1**)  Table S1  Click here for additional data file

Genes (5): PDE1C PLD1 POLR2J3 UGT2B17 UGT2B7
Column: CAM4-12-898-s003.xlsx-Sheet1-Unnamed_70
Caption: total of 41 KEGG metabolic pathways from the molecular signature database (MSigDB, http://www.gsea‐msigdb.org/gsea) (Table **S1**)  Table S1  Click here for additional data file

Genes (5): ADSS1 CHKB POLR1A UGT2B15 UGT2B4
Column: CAM4-12-898-s003.xlsx-Sheet1-Unnamed_71
Caption: total of 41 KEGG metabolic pathways from the molecular signature database (MSigDB, http://www.gsea‐msigdb.org/gsea) (Table **S1**)  Table S1  Click here for additional data file

Genes (1197): AACS AADAC AASS ABAT ABCA6 ABCA8 ABCB11 ABCB4 ABCC10 ABCC5 ABI2 ACAA2 ACADL ACADS ACADSB ACAT1 ACBD3 ACBD4 ACLY ACOX1 ACOX2 ACSL1 ACSL3 ACTL6A ACTR3 ACTR8 ACVR2B ACYP1 ADA ADH1A ADH1B ADH6 ADI1 ADNP ADRA1A ADRB2 ADSL ADSS2 AFM AGL AGPAT4 AGR2 AKR1D1 AKR7A3 ALAD ALAS1 ALDH18A1 ALDH1A1 ALDH1L1 ALDH2 ALDH5A1 ALDH6A1 ALDH7A1 ALDOA AMD1 ANAPC5 ANKRD27 ANP32A ANP32B ANP32E ANXA10 ANXA5 ANXA6 AOX1 AP3D1 AP4M1 APOF AQP9 AR ARF4 ARFGAP1 ARFIP2 ARHGAP11A ARHGAP19 ARHGAP4 ARHGEF2 ARID3A ARMCX6 ARPC1A ARPC2 ARPC3 ARPC4 ARPC5L ASB1 ASF1B ASMTL ASNS ASS1 ASXL1 ATF4 ATIC ATP13A2 ATP1B3 ATP2B1 ATP6AP1 AUP1 AURKB AZGP1 B3GALNT1 B4GALT3 B4GALT5 BAAT BAIAP2L2 BAK1 BANF1 BARD1 BAX BBOX1 BCAS4 BCL11A BCL9 BCORL1 BCR BDH1 BFSP1 BHMT BIRC5 BLM BLMH BLTP2 BLVRA BLVRB BMERB1 BNIP1 BPHL BRAP BRCA1 BRCA2 BRMS1 BSG BTBD3 BTD BUB1 BUB1B BUB3 BZW2 C1R C1S C1orf35 C4BPA C6 C8A CA12 CA5A CACYBP CALU CANT1 CAPG CAPN10 CARD10 CASP2 CASP6 CAT CBR1 CBX1 CBX5 CCDC6 CCDC93 CCL16 CCNA2 CCNB1 CCNB2 CCNF CCNJ CCS CCT2 CCT4 CCT5 CCT6A CCT7 CD14 CD24 CD63 CDC123 CDC20 CDC25A CDC25B CDC42EP1 CDC6 CDC7 CDCA3 CDCA4 CDCA8 CDK4 CDK7 CDK8 CDO1 CDT1 CENPA CENPB CENPE CENPF CENPM CENPO CENPQ CEP55 CEP72 CES2 CFHR4 CFHR5 CFL1 CHAF1A CHAF1B CHCHD2 CHEK1 CHFR CHML CHORDC1 CHST10 CHST11 CIB2 CIDEB CINP CKAP2 CKAP4 CKAP5 CKLF CKS1B CKS2 CLDN14 CLIC1 CLK2 CLSTN1 CLTA CNIH4 CNOT3 CNOT6 COBLL1 COIL COL18A1 COL9A2 COMMD8 COPS7B COPZ1 CORO1C CPB2 CPEB3 CPN2 CPNE1 CPS1 CPSF6 CRAT CREB3 CRLF3 CRY2 CRYAA CRYL1 CSE1L CSNK1D CSNK2B CSTB CTBP1 CTH CTSO CYB5A CYBA CYP11A1 CYP27A1 CYP2A13 CYP2A6 CYP2C8 CYP2C9 CYP2E1 CYP2J2 CYP3A4 CYP3A43 CYP3A5 CYP4A11 CYP4F2 CYP4F3 CYP7A1 DAO DAZAP1 DBF4 DBF4B DBN1 DCLRE1C DCTN5 DCUN1D2 DCXR DDIT3 DDOST DDX27 DDX49 DECR1 DENND4B DENR DEXI DGKZ DGUOK DHRS1 DHRS3 DHTKD1 DHX34 DIO1 DKK1 DNAJC9 DNASE1L3 DNM1L DNMT1 DNMT3A DNMT3B DPF2 DPM2 DPYS DR1 DRC8 DRG1 DSG1 DSG2 DSN1 DTL DUSP12 DUSP9 DYNC1LI1 DYNLL1 DYNLRB1 DYNLT1 DYRK2 E2F3 E2F5 E2F6 EAF2 ECHDC2 ECHS1 ECM2 ECT2 EED EEF1E1 EFNA3 EFNA4 EGLN3 EHBP1L1 EHHADH EHMT2 EIF2S2 EIF2S3 EIF4ENIF1 EIF5B ELF3 EMCN ENAH ENO1 ENSA EP400 EPHX1 EPHX2 EPRS1 EPS15L1 EPS8L3 ERCC1 ERH ESPL1 ETFDH ETNK1 ETNK2 ETV4 ETV5 EWSR1 EXO1 EXT1 EZH2 F11 F12 F13B FAAH FAHD2A FAM107A FAM50A FANCE FANCF FANCG FBL FBXO46 FBXO5 FDX1 FEN1 FETUB FGFR3 FIBP FLOT1 FLOT2 FMO3 FMO4 FNBP1 FOXK2 FOXM1 FTCD FTSJ1 FUBP1 FUS G6PD GADD45A GAL3ST1 GAPDH GBA3 GCDH GCGR GFOD1 GFOD2 GFRA1 GGA3 GHR GINS1 GINS3 GINS4 GLA GLMN GLS GLS2 GLTP GLYAT GMEB1 GMEB2 GMNN GMPS GNE GNG5 GNMT GNPDA1 GOLGA3 GON4L GORASP2 GPATCH1 GPD1 GPD1L GPD2 GPR107 GPSM2 GPT GRHPR GSTK1 GTF2H1 GTPBP4 GTSE1 GYG1 GYS2 H2AX H2AZ1 HAAO HADH HAGH HAO1 HAO2 HAT1 HDAC1 HDAC11 HDAC2 HEATR1 HELLS HGD HGFAC HIC2 HK2 HLF HMGA1 HMGB2 HMGN1 HOMER2 HOMER3 HP HPD HPR HPX HRAS HRG HSD11B1 HSD17B4 HSD17B6 HSD17B8 HSF1 HSPA14 HSPBP1 HSPD1 IARS1 IFIT1 IFT52 IGF1 IGF2BP2 IGF2BP3 IGFBP4 IGSF3 IL12A IL20RA ILF2 ILF3 ILKAP IMPDH1 IMPDH2 INCENP INPP4A INPP5F INSIG1 INTS8 IPO9 ISG20L2 ITGA5 ITGB1BP1 ITPR2 IVD JRK JRKL KCMF1 KCNB1 KCNF1 KCNJ8 KCNMB3 KCTD17 KDELR1 KDR KHDRBS1 KHK KIF11 KIF14 KIF18A KIF20A KIF23 KIF2A KIF2C KIF4A KIFC1 KLC2 KLF9 KLKB1 KNTC1 KPNB1 KPTN LAPTM4B LASP1 LBR LCAT LCMT1 LDHA LECT2 LHFPL2 LIG1 LIMK1 LMNB1 LMNB2 LPA LRP10 LRPPRC LRRC1 LRRC8B LSM14A LSM2 LSM4 LSM7 MACIR MACROH2A1 MACROH2A2 MAD2L1 MAGED1 MAGEF1 MAOA MAOB MAP1S MAPK12 MAPK13 MAPKAPK5 MAPRE1 MARCKS MARCKSL1 MARK2 MASP1 MASP2 MAT1A MCCC2 MCM10 MCM2 MCM3 MCM4 MCM5 MCM6 MCM7 MCRS1 MDK MED28 MELK METTL5 METTL9 MGA MGAT4A MGST2 MICALL1 MKI67 MKKS MLYCD MMD MMP11 MMP12 MMP9 MMUT MOCS2 MOGAT2 MORF4L1 MPDZ MPV17 MPZL1 MRPL17 MRPL42 MRPL46 MRPL48 MRPL9 MRPS16 MSH2 MSRA MTF2 MTHFD1 MTMR2 MTX2 MYB MYBL2 MYL6B MYO1B MYRIP NACA NANS NAP1L1 NAP1L4 NARF NAT10 NAT2 NAT9 NCAPD2 NCAPG NCAPG2 NCAPH NCBP2 NCOA6 NDRG1 NDRG2 NDRG3 NDUFAF1 NDUFB3 NEIL3 NEK2 NEU1 NF2 NFKBIE NHERF2 NIF3L1 NLE1 NMB NME1 NME6 NNT NOL11 NOL12 NOL7 NONO NOSIP NOVA1 NPAS2 NPC1 NPM1 NR1I2 NR1I3 NRF1 NT5DC2 NUCLEOLIN NUDT1 NUDT15 NUP107 NUP155 NUP205 NUP210 NUP37 NUP43 NUP62 NUP85 NUSAP1 NVL NXT1 OASL OAZ1 OCEL1 ODC1 OGDHL OIP5 OSBPL3 OTC P2RX4 PABPC1 PABPN1 PAFAH1B3 PAK1 PAQR4 PARL PBK PBLD PCBP4 PCK1 PCK2 PCTP PCYOX1L PDCD5 PDE4A PDGFRL PDK4 PDSS1 PEBP1 PECR PELI1 PEMT PES1 PFDN2 PFDN4 PFKFB1 PFN1 PGRMC1 PGS1 PHC2 PHF21A PHLDA2 PHTF2 PIAS4 PIGC PIGZ PIK3R1 PINK1 PIPOX PKMYT1 PKN1 PLA2G7 PLAGL2 PLCB3 PLCG2 PLEKHB1 PLEKHB2 PLG PLK1 PLK4 PLOD2 PLP2 PLXNA1 PLXNA3 PLXND1 PMAIP1 PNMA1 PNPO POF1B POGK POLA1 POLA2 POLD1 POLD3 POLG2 POLQ POLR1G POLR2D POLR2G POLR2H POLR3C PON1 PON3 POP7 POR POU2F1 PPA1 PPAT PPIA PPM1G PPM1H PPP1CA PPP1CC PPP1R14B PPP1R9A PPP2R1A PPP4R1 PPRC1 PPT1 PRAME PRC1 PRCC PRKCD PRKCI PRKDC PRMT1 PRMT2IP PRMT3 PROZ PRPF19 PRPF3 PRPF31 PRPF6 PRR11 PRR13 PRR7 PSD3 PSMA1 PSMA4 PSMB4 PSMB5 PSMC3IP PSMD14 PSMD8 PSME3 PSPH PSRC1 PTBP1 PTDSS2 PTGES3 PTK7 PTMA PTP4A3 PTPN2 PTPRO PTRH2 PTTG1 PUS1 PWP1 PXMP2 PYGB QDPR QTGAL R3HDM1 RAB17 RAC1 RACGAP1 RAD1 RAD21 RAD51 RAD51AP1 RAD54B RAD54L RAE1 RALA RALY RAMP1 RAMP3 RAN RANBP1 RANGAP1 RAP1GAP RAP2B RBBP7 RBCK1 RBM10 RBM12 RBM19 RBM3 RBM34 RBM38 RBM4B RBX1 RCL1 RCN2 RDH16 RECQL4 REXO4 RFC2 RFC4 RFC5 RFWD3 RFXANK RGN RGS2 RHOF RIBC2 RIPK2 RIT1 RNASE4 RNASEH2A RNF125 RNF2 RNF24 RNF34 RNF7 RORA RPIA RPL18 RPL19 RPL23A RPL24 RPL27 RPL27A RPL32 RPL35 RPL35A RPL36 RPL37 RPL38 RPL39 RPL39L RPL6 RPL8 RPL9 RPLP0 RPLP1 RPLP2 RPN1 RPN2 RPP30 RPS10 RPS11 RPS16 RPS17 RPS19 RPS21 RPS23 RPS24 RPS27A RPS4X RPS6 RPS7 RPS8 RPS9 RSRC1 RUSC1 S100A14 SAC3D1 SAE1 SALL2 SAR1B SARS2 SCAMP4 SCMH1 SCN4A SCP2 SCRIB SEC14L2 SEC61A1 SEC61G SELENBP1 SEPHS1 SERPINA4 SERPINB1 SERPINC1 SERPING1 SERPINH1 SERPINI1 SET SETDB1 SF3A2 SF3B2 SF3B4 SF3B5 SFI1 SFPQ SH3BGRL3 SH3TC1 SHC1 SHCBP1 SHMT1 SIAH2 SIRAL2 SIRT6 SLBP SLC10A1 SLC10A3 SLC16A2 SLC17A2 SLC17A4 SLC1A2 SLC1A5 SLC22A1 SLC25A15 SLC25A3 SLC25A6 SLC27A2 SLC27A5 SLC28A1 SLC29A2 SLC2A2 SLC2A6 SLC30A1 SLC36A1 SLC38A1 SLC39A1 SLC39A7 SLC61A1 SLC6A12 SLC6A13 SLC6A8 SLC7A1 SLC7A10 SLCO1B1 SLCO2B1 SMAD5 SMAP1 SMARCA4 SMARCB1 SMARCC1 SMARCD1 SMC4 SMG5 SMPD2 SMS SMYD5 SNRPA SNRPA1 SNRPB SNRPB2 SNRPC SNRPD1 SNRPD2 SNRPD3 SNRPE SNRPF SNRPG SNX27 SOAT1 SOD1 SORBS2 SORD SORL1 SOX12 SOX4 SOX9 SP3 SPARCL1 SPATS2 SPHK1 SPP2 SPRING1 SRD5A1 SRD5A2 SRM SRPK1 SRPRB SSB SSBP1 SSNA1 SSR1 SSR2 SSRP1 ST3GAL6 ST6GALNAC4 STARD5 STIL STIP1 STK25 STMN1 STRN4 STT3A STX6 SUB1 SUCLG2 SULT1B1 SULT2A1 SUOX SUPT3H SUV39H2 SUZ12 TACC3 TAF1A TAF1B TAF4 TAF5 TAGLN2 TARDBP TARS1 TAT TBCB TBX19 TCERG1 TCF3 TCIRG1 TCOF1 TDG TESC TFPT TFRC TGIF2 THOC5 THUMPD2 TIMM9 TIPIN TIPRL TLCD3A TLE3 TLK2 TM6SF2 TMC5 TMED3 TMED9 TMEM147 TMEM51 TMSB10 TMT1A TNFRSF11A TNFRSF21 TNFSF4 TOB1 TOMM20 TOMM40 TOP2A TOPBP1 TPD52L2 TPM3 TPM4 TPRKB TPX2 TRA2A TRABD TRAF2 TRAF3 TRAF5 TRAIP TRIM28 TRIP13 TRMT1 TRMU TROAP TRPC1 TRRAP TSEN34 TSPAN3 TTF2 TTK TTLL4 TTPA TTR TUBB TUBG1 TUBG2 TUFT1 TUG1 TXNDC9 TXNL4A TYMS TYRO3 UAP1L1 UBAP2 UBAP2L UBE2D1 UBE2D2 UBE2E1 UBE2I UBE2L3 UBE2M UBE2Q1 UBE2Z UCKL1 UFC1 UGCG UGP2 UGT2B15 UNG UPB1 UPF3B UPP1 USP1 USP21 USP39 UTP18 UTP6 UXS1 VASP VBP1 VDAC2 VEZT VPS37C VPS72 VRK1 WASF1 WDHD1 WDR62 WDR77 WSB1 WSB2 XPOT XRCC2 XRCC3 XRCC6 YEATS2 YKT6 YTHDF1 YWHAB YWHAH YWHAQ YWHAZ YY1AP1 ZBED4 ZBTB16 ZBTB24 ZBTB40 ZDHHC13 ZNF124 ZNF143 ZNF195 ZNF207 ZNF239 ZNF468 ZNF473 ZNF480 ZNF532 ZNF580 ZNF587 ZNF692 ZNF74 ZNF764 ZNF8 ZNF83 ZWILCH ZWINT
Column: CAM4-12-898-s009.xlsx-Sheet1-id
Caption: analysis revealed that 1202 of 1371 DEGs exhibited prognostic significance (p < 0.05, Table **S2**)  Table S2  Click here for additional data file

Paper: PMC9844627 (part 2 of 2)
